Paper: PMC8277171
Gene lists read by software from the paper's tables and supplementary files (Rummagene). Names were converted to human gene symbols, whatever the organism studied; row order is not kept.

Column: Data_Sheet_1.docx-2-Gene
Caption: and CC of male rats, representing the control, VPA, and THAL groups. The Electronic **Supplementary Material**  Click here for additional data file
Genes (7): CHRNA7, DRD1, DRD2, HTR7, HTR1B, HTR2A, HTR3A
